Gene lists read by software from the paper's tables and supplementary files (Rummagene). Names were converted to human gene symbols, whatever the organism studied; row order is not kept.

Genes (19): RPS20, RPS13, FAU, RPS27, RPS24, RPS26, RPS25, RPS15, RPS29, PSMD1, RPS17, RPS18, RPS21, RPS23, RPS19, RPS16, HTR1E, RPS28, RPS5
Column: v1.xml-Table_4-Sample

Paper: PMC13707955
